Paper: PMC10695183
Source: Rummagene, which extracts columns of genes from supplementary tables. Genes are given as human symbols even where the study used another organism, and not in the table's order.

Column: v1.xml-Table_2-Gene
Genes (7): RHEB, BRAF, TSC2, EIF4E, AKT1, MTOR, PRKAG3
